Paper: PMC11121171
Source: Rummagene, which extracts columns of genes from supplementary tables. Genes are given as human symbols even where the study used another organism, and not in the table's order.

Column: mmc2.xlsx-Supplementary_Data2-Supplementary_Data_2_List_of_top-ranked_DEGs_from_each_cell_type_in_spatial_distribution_after_filtering; mmc2.xlsx-Supplementary_Data2-Unnamed_4; mmc2.xlsx-Supplementary_Data2-Unnamed_8; mmc2.xlsx-Supplementary_Data2-Unnamed_12; mmc2.xlsx-Supplementary_Data2-Unnamed_16; and 13 more
Genes (1519): A2M, ABCA1, ABCA8, ABCC3, ABHD11, ABI3BP, ABL2, ABO, ABTB2, ACHE, ACKR1, ACOT7, ACP5, ACSL1, ACTA2, ACTG2, ACTRT3, ADAM28, ADAMDEC1, ADAMTS1, ADAMTS4, ADAMTS9, ADGRF5, ADGRG1, ADGRG3, ADGRL4, ADH1C, ADIRF, ADM, ADRB2, ADSS1, ADTRP, AEBP1, AFAP1L2, AGR2, AGR3, AGT, AIF1, AK1, AKAP12, AKAP5, AKR1C3, AKR7A3, AKTIP, ALDH1A1, AMN, ANGPT2, ANGPTL4, ANK3, ANKRD22, ANKRD36C, ANKRD37, ANKS1B, ANO9, ANPEP, ANXA13, ANXA2R, ANXA3, ANXA4, AOAH, AOC1, AP1M2, APIP, APLNR, APOBEC3A, APOBEC3G, APOBEC3H, APOC1, APOD, APOE, APOLD1, AQP1, AQP8, AQP9, ARAP2, AREG, ARHGAP24, ARHGAP29, ARHGEF16, ARHGEF26, ARHGEF35, ARHGEF40, ARHGEF5, ARL14, ARL4D, ARL5B, ARSL, ASB2, ASCL2, ASPM, ASPN, ASS1, ASXL2, ATAD5, ATF3, ATF7IP2, ATP10B, ATP13A3, ATP1B1, ATP2C2, ATP8A1, AURKA, AURKB, AUTS2, AVPI1, AXIN2, AXL, AZGP1, B3GNT2, B3GNT5, B3GNT7, BACE2, BAG3, BAIAP2L2, BAMBI, BANK1, BARX2, BATF, BBC3, BCAM, BCAT1, BCL2A1, BCL2L15, BDKRB1, BEST4, BEX1, BGN, BIK, BIRC5, BMP4, BMP5, BNIP3, BPGM, C11orf96, C16orf89, C19orf33, C19orf73, C1QA, C1QB, C1QC, C1QTNF3, C1R, C1S, C1orf162, C1orf21, C1orf54, C1orf56, C21orf58, C2orf42, C3, C4BPB, C5AR1, C6orf132, C7, C8orf33, C9orf152, CA1, CA12, CA2, CA4, CA7, CA9, CADM3, CADM4, CALD1, CAMK2N1, CAMSAP3, CAPG, CAPN8, CAPS, CARS1, CASZ1, CATSPERG, CAV1, CAV2, CBLC, CCDC3, CCDC34, CCDC80, CCL11, CCL13, CCL15, CCL17, CCL18, CCL19, CCL2, CCL20, CCL21, CCL22, CCL23, CCL28, CCL4, CCL4L2, CCL5, CCL7, CCNA2, CCNB1, CCNB2, CCND1, CCNG2, CCR1, CCR5, CCR7, CCRL2, CD14, CD160, CD163, CD177, CD19, CD1C, CD200, CD200R1, CD22, CD226, CD24, CD248, CD300E, CD320, CD34, CD36, CD40LG, CD68, CD70, CD79A, CD79B, CD84, CD86, CD8A, CD8B, CD9, CD93, CDA, CDC20, CDC42EP5, CDCA5, CDCA7, CDCA8, CDH1, CDH17, CDH19, CDH5, CDHR1, CDHR5, CDK1, CDKL2, CDKN1C, CDKN2C, CDKN3, CDX1, CDX2, CEACAM1, CEACAM5, CEACAM7, CEBPA, CEBPD, CEMIP, CENPA, CENPE, CENPF, CENPM, CENPN, CENPW, CEP55, CES2, CFD, CFH, CGA, CGN, CH25H, CHGA, CHI3L1, CHI3L2, CHN1, CHRNA1, CISH, CITED2, CKAP2, CKAP2L, CKB, CLCA1, CLCA4, CLDN11, CLDN3, CLDN4, CLDN5, CLDN7, CLEC10A, CLEC11A, CLEC14A, CLEC4A, CLEC4D, CLEC4E, CLEC5A, CLEC7A, CLIC3, CLNK, CLRN3, CLSPN, CLU, CMC1, CMTM8, CNKSR3, CNN1, CNN3, COL10A1, COL11A1, COL12A1, COL14A1, COL15A1, COL16A1, COL17A1, COL18A1, COL1A1, COL1A2, COL3A1, COL4A1, COL4A2, COL5A1, COL5A2, COL6A1, COL6A2, COL6A3, COL7A1, COL8A1, COL9A3, COX4I2, COX7A1, COXFA4L2, COXFA4L3, CP, CPA3, CPE, CPM, CPNE7, CPVL, CRACDL, CRADD, CRIP2, CRISPLD2, CRTAM, CRYAB, CSF1, CSF2, CSF3, CSF3R, CSRP2, CST1, CST3, CST7, CSTA, CSTB, CTDSPL, CTHRC1, CTLA4, CTNNAL1, CTSB, CTSD, CTSE, CTSG, CTSK, CTSL, CTSV, CTSW, CTSZ, CTTN, CUL9, CX3CL1, CXADR, CXCL1, CXCL10, CXCL11, CXCL12, CXCL13, CXCL14, CXCL16, CXCL2, CXCL3, CXCL5, CXCL9, CXCR3, CXCR5, CXCR6, CYBB, CYGB, CYP1B1, CYP3A5, CYSTM1, CYYR1, DAPK2, DCN, DCP1B, DDC, DDIT4, DDX60L, DEFA5, DEFA6, DEFB1, DENND2D, DERL3, DES, DGKH, DIRAS3, DKK3, DLL1, DLL4, DMBT1, DMD, DMKN, DNAAF1, DNAJA4, DNAJB1, DNAJB4, DNASE1L3, DOCK5, DOK2, DPEP1, DPT, DRAM1, DRC9, DSC2, DSG2, DSP, DST, DSTN, DTHD1, DUOX1, DUOX2, DUOXA2, DUSP16, DUSP6, DYNC2I1, DYNC2I2, DZIP3, EBI3, ECM1, EDIL3, EDN1, EDNRB, EFEMP1, EFEMP2, EFNA1, EFNB2, EGFL6, EGFL7, EGLN3, EGR1, EGR2, EGR3, EHF, ELF3, ELMO3, EMCN, EMILIN1, EMP1, EMP2, ENC1, ENG, ENHO, ENPP2, EOMES, EPAS1, EPB41L2, EPCAM, EPHA2, EPHB3, EPHB6, EPPK1, EPS8L1, EPS8L3, EPYC, ERBB3, EREG, ERLN, ERN2, ERRFI1, ESAM, ESM1, ETV1, ETV4, ETV7, EVA1C, F13A1, F2R, F2RL3, F3, FA2H, FAAH, FABP1, FABP2, FABP4, FABP5, FABP6, FADS1, FAM107A, FAM110A, FAM111B, FAM162B, FAM167B, FAM184A, FAM3B, FAM3D, FAM43A, FANK1, FASLG, FASN, FBLN1, FBLN2, FBLN5, FBN1, FBP1, FBXL22, FBXO32, FCER1A, FCER1G, FCGBP, FCGR2A, FCGR2B, FCGR3A, FCGR3B, FCN1, FCRL1, FCRL3, FCRL6, FERMT1, FFAR2, FGF7, FGFBP1, FGFBP2, FGGY, FGL2, FHL2, FIBCD1, FIBIN, FILIP1L, FMO5, FN1, FNIP2, FOLR2, FOSL1, FOXA2, FOXA3, FOXF1, FOXP3, FPR1, FPR2, FPR3, FRMD4B, FRZB, FSCN1, FST, FSTL1, FSTL3, FUT2, FUT3, FUT6, FXYD1, FXYD3, FXYD6, FXYD7, G0S2, GADD45B, GADD45G, GAL, GALE, GALNT2, GAN, GATA2, GATA3, GBP1, GCG, GCNT1, GCNT3, GCNT4, GDF15, GEM, GFOD1, GFRA3, GGH, GGT5, GGT6, GINS2, GIPC2, GJA1, GJA4, GJB2, GJB3, GK, GLB1L2, GLCCI1, GLUL, GMDS, GMNN, GNG11, GNG4, GNG8, GNLY, GOLM1, GPA33, GPC3, GPM6B, GPNMB, GPR155, GPR15LG, GPR171, GPR18, GPR183, GPR34, GPR82, GPR84, GPRC5A, GPX2, GPX3, GRAP2, GREM1, GRN, GRTP1, GSN, GSTO2, GTF3C1, GTSE1, GUCA2A, GUCA2B, GUCY2C, GZMA, GZMB, GZMH, GZMK, H1-0, H1-4, H2AC11, H2AC25, H2AC6, H2BC15, H4C3, H4C5, H4C8, HACD1, HAMP, HAPLN1, HAVCR2, HBA1, HBA2, HBEGF, HCAR2, HES4, HES6, HEY1, HHEX, HIGD1B, HILPDA, HIP1R, HK2, HKDC1, HLA-DMA, HLA-DPA1, HLA-DQA1, HLA-DQA2, HLA-DQB1, HLA-DRA, HLF, HMGCS2, HMMR, HMOX1, HNF4A, HOOK2, HOPX, HOXA10, HOXA5, HOXB2, HOXB6, HOXB7, HOXB8, HOXB9, HPGD, HPGDS, HPSE, HRCT1, HS3ST3B1, HSD11B2, HSD17B2, HSPA1A, HSPA1B, HSPA2, HSPA6, HSPB1, HSPG2, HSPH1, HTRA1, HYAL2, ICA1, ICAM1, ICOS, ID1, ID3, ID4, IDO1, IER3, IER5, IER5L, IFI27, IFI30, IFI44, IFI44L, IFI6, IFIT1, IFIT2, IFIT3, IFITM3, IFNG, IFT172, IGFBP2, IGFBP3, IGFBP4, IGFBP5, IGFBP6, IGFBP7, IGFL2, IGSF6, IKZF2, IKZF3, IL10, IL17A, IL17F, IL1A, IL1B, IL1R2, IL1RN, IL2, IL20RA, IL21R, IL22, IL23A, IL24, IL26, IL2RA, IL33, IL3RA, IL4I1, IL6, INHBA, INPP4B, INSIG1, INSL5, INSR, IPCEF1, IRAG2, IRF4, IRF8, ISG15, ITGA1, ITGA3, ITGA5, ITGA6, ITGAX, ITGB4, ITK, ITLN1, ITPR1, ITPRIPL1, JAG1, JAM2, JSRP1, JUP, KATNBL1, KBTBD7, KCNC4, KCNK1, KCNK5, KCNMA1, KCTD12, KIAA0319L, KIF20B, KIR2DL4, KIT, KLF4, KLF5, KLHL23, KLK1, KLK10, KLK11, KLK6, KLRB1, KLRC1, KLRF1, KLRG1, KNOP1, KNSTRN, KRT18, KRT20, KRT23, KRT24, KRT6B, KRT7, KRT8, KRTCAP3, KYNU, L1CAM, LAD1, LAG3, LAIR2, LAMA3, LAMA4, LAMB3, LAMC2, LAYN, LCN15, LCN2, LDB2, LDLR, LDLRAD4, LEMD1, LENG9, LEO1, LGALS1, LGALS2, LGALS3BP, LGALS4, LGMN, LIF, LILRA5, LILRB4, LIPA, LIPH, LLGL2, LMCD1, LMNB1, LMO7, LMOD1, LMOD3, LOXL1, LPAR6, LPIN2, LPL, LRG1, LRP8, LRRC2, LRRC26, LRRC32, LRRN3, LST1, LTA, LTB, LTBP4, LTC4S, LUM, LURAP1L, LY86, LY9, LYN, LYPD3, LYPD8, LYVE1, LYZ, MACC1, MAD2L1, MAFB, MAGEH1, MAGI1, MAL, MAL2, MALL, MAOA, MAOB, MAP1B, MAP3K7CL, MARCKS, MARVELD3, MAST4, MATK, MATN2, MCAM, MCEMP1, MCM7, MCTP2, MDK, ME3, MET, METTL8, MFAP4, MFGE8, MFHAS1, MGLL, MGST1, MGST2, MID1IP1, MISP, MKI67, MLF1, MLPH, MMP1, MMP10, MMP11, MMP12, MMP13, MMP14, MMP19, MMP2, MMP3, MMP7, MMP9, MMRN1, MMRN2, MNDA, MPEG1, MPZ, MPZL2, MRC1, MS4A1, MS4A2, MS4A4A, MS4A6A, MS4A7, MSLN, MSMO1, MSR1, MST1, MST1R, MT1A, MT1E, MT1F, MT1G, MT1H, MT1X, MT2A, MTSS1, MTUS1, MUC1, MUC12, MUC13, MUC3A, MUC4, MUC5B, MXRA5, MXRA8, MYBL2, MYC, MYH14, MYL9, MYLK, MYO15B, MYO1E, MYO5B, MYO5C, MYO6, MYO7A, MYO7B, MYOM2, MZB1, NAB1, NAF1, NBL1, NCAM1, NCF2, NCR1, NCR3, NDRG2, NEBL, NEDD9, NEIL1, NELL2, NEXN, NFIA, NFIB, NFKBID, NHERF2, NINJ1, NINJ2, NKD1, NKG7, NLRC5, NLRP3, NMB, NNMT, NOSTRIN, NOTCH3, NOX1, NOXO1, NPDC1, NPW, NQO1, NR4A1, NR4A3, NRG1, NRXN1, NSG1, NSMAF, NTHL1, NTM, NTRK2, NUDT14, NUF2, NUPR1, NUSAP1, NXPH4, OAS1, OAS3, OASL, OGN, OLFM4, OLFML2A, OLFML3, OLR1, OPN3, OSM, OXNAD1, P2RY14, PADI2, PALLD, PALMD, PARD6G, PARP8, PASK, PATL2, PBK, PCCA, PCDH17, PCDH9, PCK1, PCOLCE, PCOLCE2, PCP4, PCSK1N, PCSK2, PDCD1, PDE1A, PDE4C, PDE7B, PDE9A, PDGFA, PDGFRA, PDGFRB, PDK4, PDLIM3, PDLIM4, PDPN, PDZK1IP1, PECAM1, PEG10, PELO, PERP, PGAP1, PGF, PGM2L1, PHACTR1, PHACTR2, PHGR1, PHKG1, PHLDA2, PI16, PI3, PIGR, PIGZ, PIK3AP1, PIK3R3, PILRA, PKIB, PKIG, PKP3, PLA2G10, PLA2G2A, PLA2G7, PLAC9, PLAT, PLAU, PLAUR, PLCB4, PLCG2, PLD4, PLEK, PLEKHA5, PLEKHA6, PLEKHB1, PLEKHF1, PLEKHG4, PLIN2, PLK1, PLK2, PLLP, PLN, PLPP1, PLPP2, PLPP3, PLS3, PLTP, PLVAP, PLXDC1, PLXNA2, PLXNB1, PMAIP1, PMCH, PMP22, PODXL, POF1B, POLR1F, PON2, POSTN, PPBP, PPFIA3, PPFIBP1, PPIC, PPIF, PPP1R14A, PPP1R14D, PPP1R16A, PPP1R16B, PPP1R1B, PPP2R2B, PRAC1, PRAP1, PRC1, PRDM11, PRELP, PRF1, PROCR, PROK2, PROM1, PROX1, PRR15, PRR15L, PRR5L, PRRG4, PRSS22, PRSS23, PRSS3, PRSS8, PTCRA, PTGDR, PTGDS, PTGER2, PTGS2, PTN, PTP4A3, PTPN13, PTPN4, PTPRB, PTPRE, PTPRF, PTPRH, PTPRS, PTTG1, PTX3, PVALB, PYHIN1, PYY, RAB13, RAB17, RAB20, RAB25, RAB27B, RAB31, RAB33A, RAB38, RAD51AP1, RAMP1, RAMP2, RAMP3, RARRES1, RARRES2, RASD1, RASEF, RASGEF1B, RASSF6, RBBP8NL, RBP1, RBP4, RBP5, RBP7, RCAN1, RDH10, RECQL, REEP6, REG1A, REG1B, REG4, RETN, RGMA, RGS13, RGS16, RGS2, RGS3, RGS5, RHOB, RHOV, RIPK2, RNASE1, RNASE6, RND1, RND3, RNF144B, RNF186, RNF43, RRAD, RRM2, RSAD2, RSPO3, RTKN, RTKN2, S100A1, S100A12, S100A13, S100A14, S100A16, S100A2, S100A6, S100A8, S100A9, S100B, S100P, S1PR5, SAA1, SACK1D, SAMD3, SAMD9, SAMD9L, SARDH, SAT1, SATB2, SBSPON, SCARA5, SCCPDH, SCD, SCG5, SCML4, SCN7A, SCNN1A, SCT, SCUBE1, SCX, SDC2, SDC4, SDCBP2, SDR16C5, SDS, SELE, SELENBP1, SELL, SELPLG, SEMA3B, SEMA3C, SERINC2, SERINC5, SERP2, SERPINA1, SERPINB2, SERPINB5, SERPINB6, SERPINE1, SERPINE2, SERPINF1, SERPING1, SERPINI1, SESN3, SFRP1, SGCE, SGK1, SH2D1A, SH3YL1, SHD, SHROOM3, SIDT1, SIRPG, SIT1, SLAIN1, SLAMF9, SLC11A1, SLC12A2, SLC14A1, SLC15A4, SLC16A10, SLC25A37, SLC26A2, SLC26A3, SLC27A2, SLC39A5, SLC39A8, SLC40A1, SLC44A4, SLC5A3, SLC7A11, SLCO2A1, SLF1, SLFN12L, SLITRK6, SLPI, SMIM14, SMIM22, SMIM24, SMIM43, SMIM5, SMOC2, SMPD3, SNAI2, SNAP47, SNAPC1, SNCG, SNX10, SOBP, SOCS3, SOD2, SOD3, SORBS2, SORL1, SOX4, SOX6, SOX9, SPARC, SPARCL1, SPATS2L, SPI1, SPIB, SPINK1, SPINK2, SPINK4, SPINT1, SPINT2, SPIRE2, SPON2, SPP1, SPRR3, SPRY1, SPTBN1, SQLE, SRGAP3, SRPX, SRRT, ST6GALNAC1, ST6GALNAC2, STAG3, STARD10, STC1, STEAP1, STEAP2, STEAP4, STMN1, STMN2, STX1A, STXBP6, SUGCT, SULF1, SULT2B1, SUPT3H, SV2A, SYNE4, SYNM, SYNPO, SYNPO2, SYP, SYTL2, TACSTD2, TAGLN, TASL, TBC1D4, TBCD, TBX3, TC2N, TCEA3, TCEAL7, TCF21, TCL1A, TCOF1, TDO2, TFCP2L1, TFDP2, TFF1, TFF2, TFF3, TFPI, TFPI2, TGFB1I1, TGFBI, TGFBR2, TGM2, THADA, THBD, THBS1, THEMIS, THY1, TIAM1, TIE1, TIFA, TIGIT, TIMD4, TIMP1, TIMP2, TIMP3, TINAGL1, TJP3, TK1, TLCD1, TLR2, TLR4, TM4SF1, TM4SF18, TM4SF4, TM4SF5, TMC4, TMC5, TMEM100, TMEM117, TMEM125, TMEM139, TMEM176A, TMEM176B, TMEM238, TMEM255B, TMEM45B, TMEM54, TMEM63A, TMEM71, TMEM88, TMIGD2, TMPRSS2, TMPRSS4, TNC, TNF, TNFAIP2, TNFAIP6, TNFRSF12A, TNFRSF13C, TNFRSF18, TNFRSF4, TNFRSF8, TNFRSF9, TNFSF11, TNFSF14, TNFSF15, TNFSF4, TNFSF8, TNFSF9, TNIP3, TNNC2, TNNT1, TNS4, TNXB, TONSL, TOP2A, TOX, TOX2, TPD52L1, TPM1, TPM2, TPPP3, TPSB2, TPX2, TRAT1, TREM1, TREM2, TRIB3, TRIM15, TRIM25, TRIM29, TRIM31, TRMO, TROAP, TRPM4, TRPS1, TSC22D1, TSEN54, TSHZ2, TSPAN1, TSPAN11, TSPAN13, TSPAN15, TSPAN5, TSPAN7, TSPAN8, TTR, TUBB2A, TXK, TXN, TXNIP, TYMS, TYROBP, UBE2C, UBE2T, ULBP2, URAD, USH1C, USP18, UTS2, VAV3, VCAM1, VCAN, VEGFA, VIL1, VIPR2, VMO1, VPREB3, VPS9D1, VSIG10, VSIG2, VSIG4, VSNL1, VSTM2A, VWA1, VWA5A, VWF, WARS1, WDHD1, WDR5B, WDR90, WEE1, WFDC1, WFDC2, WNK2, WNT5A, XAF1, XCL1, ZBTB32, ZC3H12D, ZFAND2A, ZG16, ZG16B, ZNF503, ZNF571, ZNF683, ZNF80, ZP3, ZWINT

Column: mmc2.xlsx-Supplementary_Data3-Supplementary_Data_3_List_of_top-ranked_DEGs_in_the_epithelial_cells_between_adenoma_cells_colocalised_with_Tregs_and_the_other_adenoma_cells
Genes (313): A2M, ADAM28, ADM, AGT, ANGPT2, ANGPTL4, ANPEP, APOC1, APOD, APOE, AREG, AZGP1, BGN, BMP4, BMP5, C1QA, C1QB, C3, CADM3, CADM4, CCL11, CCL13, CCL15, CCL17, CCL18, CCL19, CCL2, CCL20, CCL21, CCL22, CCL23, CCL28, CCL4, CCL4L2, CCL5, CCL7, CD14, CD160, CD177, CD200, CD200R1, CD22, CD226, CD24, CD320, CD34, CD36, CD40LG, CD70, CD84, CD86, CD8A, CD9, CDH1, CDH5, CDHR1, CDHR5, CEACAM1, CEACAM5, CFH, CGA, CGN, CLDN11, CLEC11A, CMTM8, COL11A1, COL14A1, COL16A1, COL18A1, COL1A1, COL1A2, COL3A1, COL4A1, COL4A2, COL5A1, COL5A2, COL6A1, COL6A2, COL6A3, COL7A1, COL8A1, COL9A3, CP, CRTAM, CSF1, CSF2, CSF3, CTHRC1, CTSG, CX3CL1, CXADR, CXCL1, CXCL10, CXCL11, CXCL12, CXCL13, CXCL14, CXCL16, CXCL2, CXCL3, CXCL5, CXCL9, DCN, DDC, DEFB1, DKK3, DLL1, DLL4, DSC2, DSG2, EBI3, ECM1, EDIL3, EDN1, EFEMP1, EFEMP2, EFNA1, EFNB2, ENHO, ENPP2, EPCAM, EREG, ESAM, ESM1, F13A1, FABP5, FAM3D, FASLG, FBLN1, FBLN2, FBN1, FGF7, FN1, FST, FSTL1, GAL, GCG, GDF15, GPC3, GPNMB, GREM1, GRN, GSN, GUCA2A, GUCA2B, GZMA, GZMB, HAMP, HBEGF, HLA-DMA, HLA-DRA, HPGDS, HSD17B2, HSPA1A, HSPG2, ICAM1, ICOS, IFNG, IGFBP3, IGFBP4, IGFL2, IL10, IL17A, IL17F, IL1A, IL1B, IL1RN, IL2, IL22, IL23A, IL24, IL26, IL33, IL6, INHBA, INSL5, JAG1, JAM2, KLRB1, KLRF1, L1CAM, LAMA3, LAMA4, LAMB3, LAMC2, LCN2, LGALS1, LGALS3BP, LIF, LILRB4, LIPH, LPL, LTA, LTB, LUM, LY86, LY9, LYPD3, LYZ, MCAM, MDK, MFGE8, MMP1, MMP12, MMP13, MMP2, MMP7, MMP9, MMRN2, MPZ, MRC1, MST1, MUC1, MYL9, NCAM1, NELL2, NMB, NPW, NRG1, NRXN1, OGN, OSM, PCDH9, PCSK1N, PDGFA, PDPN, PECAM1, PGF, PI3, PLA2G10, PLA2G2A, PLAT, PLAU, PLTP, PMCH, PODXL, PON2, POSTN, PPBP, PROK2, PRSS23, PRSS3, PTGDS, PTGS2, PTN, PTPRF, PYY, RARRES2, RBP4, RETN, RGMA, RSPO3, S100A1, S100A12, S100A8, S100A9, S100B, SAA1, SCT, SDC2, SELE, SELL, SELPLG, SEMA3B, SEMA3C, SERPINA1, SERPINE1, SERPINE2, SERPINF1, SERPING1, SFRP1, SIRPG, SLITRK6, SLPI, SPINK1, SPINT1, SPON2, SPP1, TFF1, TFF2, TFF3, TFPI, TGFBI, TGM2, THBS1, THY1, TIGIT, TIMD4, TIMP1, TIMP2, TIMP3, TNC, TNF, TNFRSF4, TNFSF11, TNFSF14, TNFSF15, TNFSF4, TNFSF8, TNFSF9, TNXB, TTR, TYROBP, ULBP2, UTS2, VCAM1, VCAN, VEGFA, VWF, WNT5A, XCL1, ZG16B, ZP3
